Paper: PMC6923398
Gene lists read by software from the paper's tables and supplementary files (Rummagene). Names were converted to human gene symbols, whatever the organism studied; row order is not kept.

Column: 41467_2019_13598_MOESM11_ESM.xlsx-seRNA_project-Unnamed_3
Caption: All used datasets from other publications and ENCODE project are summarized in Supplementary Data **7**  Supplementary Data 7
Genes (24): USF1, CTCF, FOSL1, E2F4, MAX, JUN, MYOG, EP300, SOX2, POU5F1, CEBPB, MYOD1, FOXO3, TCF3, REST, PBX1, SNAI1, MEF2D, SMAD3, HNRNPL, SRF, YY1, NANOG, TCF12
